Paper: PMC5780839
Source: Rummagene, which extracts columns of genes from supplementary tables. Genes are given as human symbols even where the study used another organism, and not in the table's order.

Column: ci7b00316.nxml--target
Caption: the literature. Fifty of these were selected and tabulated as illustration of our predictions (**Table 1**)  Drugs with No Binding Data in ChEMBL, Predicted by SEA or MaxTc, Corroborated by the LiteraturePTGS2TOP1NR3C1DRD3ADRB20.430.44CACNA1C0.51HTR3A0.57TRHR0.61PARCADRB10.580.53HRH1HTR1A0.46ADRA1B0.45VDRA0.79GABARA5IMPDH10.70RENSLC6A30.63ACHEESR1PPARG0.65OPRD10.400.620.75CPT1ADRA1ABLAACC-40.49NR3C20.480.55CACNA1BVDR0.600.52CHRM1CHRNA2CHRM2GABA5PDE5APTGER1ITGA4TUBB3
Genes (30): ADRA1B, IMPDH1, SLC6A3, TUBB3, ADRB1, ESR1, NR3C2, CHRNA2, CHRM2, HTR1A, PPARG, NR3C1, CHRM1, REN, ITGA4, TOP1, PDE5A, OPRD1, HTR3A, ADRA1A, CACNA1C, PTGS2, CACNA1B, TRHR, VDR, DRD3, PTGER1, HRH1, ADRB2, ACHE
